Paper: PMC11506331
Gene lists read by software from the paper's tables and supplementary files (Rummagene). Names were converted to human gene symbols, whatever the organism studied; row order is not kept.

Column: cimb-46-00641.nxml-Table_2-Unnamed_8
Genes (9): AGA, CAT, DOCK11, GAA, GCA, GLS, GLYAT, MPG, TSHZ1
